Paper: PMC10185843
Source: Rummagene, which extracts columns of genes from supplementary tables. Genes are given as human symbols even where the study used another organism, and not in the table's order.

Column: Table1.DOCX-4-Protein
Caption: Click here for additional data file
Genes (19): S100A1, S100A10, S100A11, S100A12, S100A13, S100A14, S100A16, S100A3, S100A4, S100A5, S100A6, S100A7, S100A7A, S100A8, S100A9, S100B, S100G, S100P, S100Z
